Paper: PMC3548705
Gene lists read by software from the paper's tables and supplementary files (Rummagene). Names were converted to human gene symbols, whatever the organism studied; row order is not kept.

Column: 1471-2105-14-S1-S8.nxml--Unnamed_0
Caption: representation of the mixing structure among the synthetic data cohorts, using a multidimensional scaling [3**2**]  Pairwise indices of c-separation for the synthetic dataC1C2C3C4C5C6C7C8C9C10
Genes (8): C6 C4A C2 C9 C5 C7 C3 C12orf57
